Gene lists read by software from the paper's tables and supplementary files (Rummagene). Names were converted to human gene symbols, whatever the organism studied; row order is not kept.

Genes (8): LIAS, CXCL10, GBP1, APOL6, PDHB, CD274, DLD, STAT1
Column: jir-18-17433.nxml-Table_1-Gene

Paper: PMC12714496
